Paper: PMC10789969 (part 1 of 2)
Source: Rummagene, which extracts columns of genes from supplementary tables. Genes are given as human symbols even where the study used another organism, and not in the table's order.

Column: crt-2023-577.nxml-Table_3-Gene; crt-2023-577.nxml-Table_4-Gene
Genes (21): ACVRL1, AMER1, APC2, ARID1A, CACNA1D, CAPN2, CC2D1B, CHD4, CSMD3, KEAP1, KMT2D, KRAS, LAMC2, METTL27, NKD1, PBRM1, PIK3R1, SMARCA4, TCF12, TNK2, ZNF219

Column: crt-2023-577-Supplementary-Table-S2.pdf-0-Unnamed_0
Genes (20): ABL1, ACVR1B, AKT1, ALK, APC, AR, ARID1A, ARID1B, ARID2, ASXL1, ATM, ATRX, AXIN1, B2M, BAP1, BCL2, BCOR, BRAF, BRCA1, BRCA2

Column: crt-2023-577-Supplementary-Table-S2.pdf-0-Unnamed_1
Genes (20): ABL1, ADCY1, ADCY2, ADCY3, ADCY4, ADCY5, ADCY6, ADCY7, ADCY8, ADCY9, AFF1, AGTR1, AKT1, AKT2, AKT3, ALK, APAF1, APC, APC2, APPL1

Column: crt-2023-577-Supplementary-Table-S2.pdf-0-KEGG
Genes (20): ABL1, AFF1, AKT1, AKT2, AKT3, ALK, APC, AR, ASPSCR1, ATF1, BAX, BCL6, BCR, BRAF, BRCA1, BRCA2, CCDC6, CCND1, CDK4, CDKN1B

Column: crt-2023-577-Supplementary-Table-S2.pdf-0-Unnamed_2
Genes (20): ABL1, ACVRL1, AKT1, AKT3, ALK, APC, APEX1, AR, ARAF, ATM, ATP11B, AXL, BAP1, BCL2L1, BCL9, BIRC2, BIRC3, BRAF, BRCA1, BRCA2

Column: crt-2023-577-Supplementary-Table-S2.pdf-0-Pan-cancer
Genes (20): ABL1, ACAD9, ACVR1B, ACVR1C, ACVR2A, AGK, AKT1, AKT2, AKT3, ALK, ALKBH2, ALKBH3, AMER1, AMH, AMMECR1L, ANGPT1, APC, APH1B, AR, ARID1A

Column: crt-2023-577-Supplementary-Table-S2.pdf-0-COSMIC
Genes (20): ABI1, ABL1, ABL2, ACKR3, ACVR1, AFF1, AFF3, AFF4, AKAP9, AKT1, AKT2, ALDH2, ALK, AMER1, APC, AR, ARHGAP26, ARHGEF12, ARID1A, ARID1B

Column: crt-2023-577-Supplementary-Table-S2.pdf-0-COSMIC_1
Genes (20): APOBEC3B, AR, ARHGAP26, CCNB1IP1, CREB3L2, H3C2, HNRNPA2B1, MAP3K13, PAFAH1B2, PDCD1LG2, POU2AF1, PPP2R1A, PRKAR1A, RAP1GDS1, RUNX1T1, SLC34A2, SLC45A3, TBL1XR1, TMPRSS2, TNFAIP3

Column: crt-2023-577-Supplementary-Table-S2.pdf-0-Cell_article
Genes (20): APC, ARID1A, ARID2, ATRX, CDKN2A, FBXW7, GATA3, KDM6A, KMT2C, KMT2D, MAP3K1, NF1, NPM1, PBRM1, PTEN, RB1, SETD2, SMAD4, TP53, VHL

Column: crt-2023-577-Supplementary-Table-S2.pdf-0-Cell_article_1
Genes (21): AKT1, AQP2, BRAF, CTNNB1, EGFR, EZH2, FGFR2, IDH1, IDH2, KRAS, MAPK1, NFE2L2, NRAS, OGN, PGM5, PIK3CA, PPP2R1A, PPP6C, RAC1, SF3B1, U2AF1

Column: crt-2023-577-Supplementary-Table-S2.pdf-0-Cell_article_2
Genes (20): ABL1, ACVR1, ACVR1B, ACVR2A, AJUBA, AKT1, ALB, ALK, AMER1, APC, APOB, AR, ARAF, ARHGAP35, ARID1A, ARID2, ARID5B, ASXL1, ASXL2, ATF7IP

Column: crt-2023-577-Supplementary-Table-S2.pdf-1-CARD11
Genes (21): AMER1, CASP8, CBL, CDC73, CDH1, CDKN2A, CEBPA, CIC, CREBBP, CRLF2, CSF1R, CTNNB1, CYLD, DAXX, DNMT1, DNMT3A, EGFR, EP300, ERBB2, EZH2, FBXW7

Column: crt-2023-577-Supplementary-Table-S2.pdf-1-AR
Genes (21): ARAF, ARHGEF1, ARHGEF11, ARHGEF12, ARHGEF6, ARNT, ARNT2, ASPSCR1, ATF1, ATF4, ATM, AXIN1, AXIN2, BAD, BAIAP3, BAX, BCL2, BCL2A1, BCL2L1, BCL6, BCR

Column: crt-2023-577-Supplementary-Table-S2.pdf-1-CDKN2A
Genes (21): CEBPA, CTNNB1, DCC, DDIT3, DDX5, EGFR, ELK4, EML4, ERBB2, ERG, ETV1, ETV4, ETV6, ETV7, EWSR1, FEV, FGFR3, FH, FHIT, FLCN, FLI1

Column: crt-2023-577-Supplementary-Table-S2.pdf-1-BTK
Genes (21): CBL, CCND1, CCNE1, CD274, CD44, CDH1, CDK4, CDK6, CDKN2A, CHEK2, CSF1R, CSNK2A1, CTNNB1, DCUN1D1, DDR2, DNMT3A, EGFR, ERBB2, ERBB3, ERBB4, ERG

Column: crt-2023-577-Supplementary-Table-S2.pdf-1-ARID1B
Genes (21): ARID2, ARNT2, ASXL1, ATM, ATR, ATRX, AXIN1, AXIN2, B2M, BAD, BAIAP3, BAMBI, BAP1, BAX, BCL2, BCL2A1, BCL2L1, BCOR, BDNF, BID, BIRC3

Column: crt-2023-577-Supplementary-Table-S2.pdf-1-ARID2
Genes (20): ARNT, ASPSCR1, ASXL1, ATM, ATP1A1, BAP1, BCL2, BCL3, BCL6, BCL7A, BCL9, BCOR, BCR, BRAF, BRCA1, BRCA2, CALR, CASP8, CBL, CBLB

Column: crt-2023-577-Supplementary-Table-S2.pdf-1-CREB3L1
Genes (21): ASPSCR1, CACNA1D, CBFA2T3, PDGFRA, PHOX2B, PICALM, PIK3CA, PIK3CB, PIK3R1, POU5F1, PRDM16, PRKACA, PTPN11, PTPN13, RABEP1, RANBP2, RECQL4, RNF213, TCF7L2, TGFBR2, ZBTB16

Column: crt-2023-577-Supplementary-Table-S2.pdf-1-PIK3R1
Genes (21): ARHGAP35, ARID1B, ATM, BAP1, CASP8, CDH1, CDKN1A, CDKN1B, CIC, CTCF, EP300, FAT1, MAP2K4, NOTCH1, RASA1, RNF43, RPL22, RUNX1, STAG2, STK11, ZC3H13

Column: crt-2023-577-Supplementary-Table-S2.pdf-1-MTOR
Genes (20): CARM1, CHD4, DKK2, EEF1B2, ERBB2, ERBB3, FLT3, HRAS, KRT15, KRTAP4-11, MAP2K1, MAX, MB21D2, MBOAT2, MEF2B, MYCN, MYD88, RRAS2, SPOP, TRIM48

Column: crt-2023-577-Supplementary-Table-S2.pdf-1-ATM
Genes (20): ATR, ATRX, ATXN3, AXIN1, AXIN2, B2M, BAP1, BCL2, BCL2L11, BCOR, BRAF, BRCA1, BRCA2, BRD7, BTG2, CACNA1A, CARD11, CASP8, CBFB, CCND1

Column: crt-2023-577-Supplementary-Table-S2.pdf-2-FGFR2
Genes (21): FGFR3, FLT3, FOXL2, FUBP1, GATA1, GATA2, GATA3, GNA11, GNAQ, GNAS, H3-3A, H3C2, HNF1A, HRAS, IDH1, IDH2, JAK1, JAK2, JAK3, KDM5C, KDM6A

Column: crt-2023-577-Supplementary-Table-S2.pdf-2-BDKRB1
Genes (20): BDKRB2, BID, BIRC2, BIRC3, BIRC5, BIRC7, BMI1, BMP2, BMP2K, BMP4, BRAF, BRCA1, BRCA2, CALM1, CALM2, CALM3, CALML3, CALML4, CALML5, PAK6

Column: crt-2023-577-Supplementary-Table-S2.pdf-2-FLT3
Genes (21): FOXO1, FUS, HRAS, IGH, KIT, KMT2A, KRAS, LMO2, MAF, MDM2, MECOM, MEN1, MET, MITF, MLH1, MLLT1, MLLT3, MSH2, MSH3, MSH6, MYC

Column: crt-2023-577-Supplementary-Table-S2.pdf-2-ESR1
Genes (21): ETV1, ETV4, ETV5, EZH2, FBXW7, FGFR1, FGFR2, FGFR3, FGFR4, FLT3, FOXL2, GAS6, GATA2, GATA3, GNA11, GNAQ, GNAS, HNF1A, HRAS, IDH1, IDH2

Column: crt-2023-577-Supplementary-Table-S2.pdf-2-BIRC7
Genes (21): ARMH3, BMP2, BMP4, BMP5, BMP6, BMP7, BMP8A, BMPR1B, BNIP3, BRAF, BRCA1, BRCA2, BRIP1, CACNA1C, CACNA1D, CACNA1E, CACNA1G, CACNA1H, CACNA2D1, CACNA2D2, FAAP24

Column: crt-2023-577-Supplementary-Table-S2.pdf-2-CCND1
Genes (21): CDC73, CDK4, CDK6, CDKN1B, CDKN2A, CDKN2C, CHD4, CHEK2, CTCF, CTNNB1, CXCR4, CYLD, DICER1, DNMT3A, ERBB2, ERBB3, ERBB4, ERCC2, EZH2, EZR, FAT1

Column: crt-2023-577-Supplementary-Table-S2.pdf-2-NOTCH2
Genes (21): COL2A1, CREBBP, CTNNB1, DICER1, DNMT3A, DROSHA, EIF4A2, FANCD2, FBXO11, FCGR2B, FIP1L1, GRIN2A, HOXA11, MAP2K1, MAP2K2, MAP2K4, MAP3K1, MLLT10, NFE2L2, NFKBIE, NOTCH1

Column: crt-2023-577-Supplementary-Table-S2.pdf-2-B2M
Genes (20): ACVR1B, ACVR2A, AOAH, ASXL1, BCOR, CREBBP, DNMT3A, FUBP1, GPS2, HLA-A, IL32, KANSL1, KDM5C, LARP4B, NCOR1, NSD1, RERE, SMARCA4, TGFBR2, TNRC6B

Column: crt-2023-577-Supplementary-Table-S2.pdf-2-GNAS
Genes (21): ACADS, ALK, ARF4, CAPRIN2, KCND3, LHFPL1, LUM, MED12, MFGE8, MS4A8, MYC, NUTM2F, PRKCI, PTN, PTPN11, RHOA, SULT1C4, TAF1, TBX18, TRIM23, ZNF799

Column: crt-2023-577-Supplementary-Table-S2.pdf-2-CD70
Genes (21): CD79B, CDH1, CDK12, CDK4, CDKN1A, CDKN1B, CDKN2A, CDKN2C, CEBPA, CHD3, CHD4, CHD8, CHEK2, CIC, CNBD1, COL5A1, CREB3L3, CREBBP, CSDE1, CTCF, CTNNB1

Column: crt-2023-577-Supplementary-Table-S2.pdf-3-KIT
Genes (21): KLF4, KMT2C, KRAS, MAP2K1, MAP3K1, MED12, MEN1, MET, MLH1, MPL, MSH2, MSH6, MYD88, NCOR1, NF1, NF2, NFE2L2, NOTCH1, NOTCH2, NPM1, NRAS

Column: crt-2023-577-Supplementary-Table-S2.pdf-3-CALML6
Genes (22): CAMK2A, CAMK2B, CAMK2D, CAMK2G, CASP3, CASP8, CASP9, CBL, CBLB, CBLC, CCDC6, CCNA1, CCND1, CCND2, CCNE1, CCNE2, CCNT1, CCNT2, CCR7, CD14, CD40, CD86

Column: crt-2023-577-Supplementary-Table-S2.pdf-3-MYCN
Genes (21): NCOA4, NKX3-1, NR4A3, NRAS, NTRK1, PAX3, PAX5, PAX7, PAX8, PBX1, PDGFA, PDGFRA, PDGFRB, PIK3CA, PIK3CB, PIK3CD, PIK3CG, PIK3R1, PIK3R2, PIK3R3, PIK3R5

Column: crt-2023-577-Supplementary-Table-S2.pdf-3-IFITM1
Genes (22): IFITM3, IGF1R, IL6, JAK1, JAK2, JAK3, KDR, KIT, KNSTRN, KRAS, MAGOH, MAP2K1, MAP2K2, MAPK1, MAX, MCL1, MDM2, MDM4, MED12, MET, MLH1, MPL

Column: crt-2023-577-Supplementary-Table-S2.pdf-3-CACNA2D3
Genes (22): CACNA2D4, CACNB2, CACNB3, CACNB4, CACNG1, CACNG4, CACNG6, CALML3, CALML5, CALML6, CAMK2B, CAPN2, CARD11, CASP10, CASP12, CASP3, CASP7, CASP8, CASP9, CBL, CBLC, CC2D1B

Column: crt-2023-577-Supplementary-Table-S2.pdf-3-FAT4
Genes (22): FLT3, FOXO1, FOXO3, FOXO4, FOXP1, FUS, GATA1, GATA2, GATA3, HIF1A, HLF, HMGA2, HOXA11, HOXA13, HOXA9, HOXC11, HOXC13, HOXD11, HOXD13, HRAS, IDH1, IDH2

Column: crt-2023-577-Supplementary-Table-S2.pdf-3-CLTCL1
Genes (22): ACVR2A, ARID1A, ARID1B, ATP1A1, ATP2B3, BCL11A, BCL11B, BCORL1, BMPR1A, CAMTA1, CARD11, CDKN1B, CDKN2A, CDKN2C, SMAD3, SMAD4, STAG2, SUZ12, TCL1A, TRAF7, ZFHX3, ZRSR2

Column: crt-2023-577-Supplementary-Table-S2.pdf-3-USP28
Genes (22): AJUBA, CDK12, CHD8, ELF3, HLA-B, ID3, KEAP1, MEN1, NF2, NOTCH2, PLEKHA6, RBM10, RBMX, SMAD2, SMARCB1, TBL1XR1, TBX3, TET2, THRAP3, WT1, ZFP36L1, ZFP36L2

Column: crt-2023-577-Supplementary-Table-S2.pdf-3-GOT2
Genes (21): ABCB1, ABTB3, COL5A2, DCLK1, FAM8A1, HGF, INTS7, KCNQ5, LZTR1, MAGI2, METTL14, MFAP5, NSMCE1, PDE7B, RIT1, SKAP2, TOR1A, TUSC3, UBQLN2, XYLT1, ZNF117

Column: crt-2023-577-Supplementary-Table-S2.pdf-3-CTNND1
Genes (22): CUL1, CUL3, CYLD, CYSLTR2, DACH1, DAZAP1, DDX3X, DHX9, DIAPH2, DICER1, DMD, DNMT3A, EEF1A1, EEF2, EGFR, EGR3, EIF1AX, ELF3, EP300, EPAS1, EPHA2, EPHA3

Column: crt-2023-577-Supplementary-Table-S2.pdf-4-PAX5
Genes (22): PBRM1, PDGFRA, PHF6, PIK3CA, PIK3R1, PPP2R1A, PRDM1, PTCH1, PTEN, PTPN11, RB1, RET, RNF43, RUNX1, SETBP1, SETD2, SF3B1, SMAD2, SMAD4, SMARCA4, SMARCB1, SMO

Column: crt-2023-577-Supplementary-Table-S2.pdf-4-CDC42
Genes (22): CDH1, CDK14, CDK2, CDK4, CDK6, CDK9, CDKN1A, CDKN1B, CDKN2A, CDKN2B, CDKN2C, CEBPA, CEBPB, CEBPE, CHKA, CHKB, CHPT1, CHUK, CKS1B, CKS2, COL4A1, COL4A2

Column: crt-2023-577-Supplementary-Table-S2.pdf-4-PML
Genes (21): PPARG, PRCC, PTCH1, PTEN, RARA, RARB, RASSF1, RB1, REL, RET, RUNX1, RUNX1T1, SHH, SIRT3, SIRT6, SLC45A3, SMAD2, SMAD4, SMO, SPI1, SS18

Column: crt-2023-577-Supplementary-Table-S2.pdf-4-MSH2
Genes (22): MTOR, MYC, MYCL, MYCN, MYD88, MYO18A, NF1, NF2, NFE2L2, NKX2-1, NKX2-8, NOTCH1, NPM1, NRAS, NTRK1, NTRK3, PAX5, PDCD1LG2, PDGFRA, PIK3CA, PIK3R1, PNP

Column: crt-2023-577-Supplementary-Table-S2.pdf-4-CCNA1
Genes (22): CCNA2, CCNB1, CCNB3, CCND1, CCND2, CCND3, CCNE1, CCNE2, CCNO, CCR7, CD14, CD19, CD40, CDC14A, CDC14B, CDC25A, CDC25B, CDC25C, CDC6, CDC7, CDH1, CDK2

Column: crt-2023-577-Supplementary-Table-S2.pdf-4-IKZF1
Genes (22): IRF4, JAK2, KIT, KLF4, KMT2A, KRAS, LEF1, LZTR1, MDM2, MDM4, MECOM, MEN1, MET, MLLT1, MLLT3, MPL, MTOR, MYC, MYCN, MYD88, NAB2, NCOR2

Column: crt-2023-577-Supplementary-Table-S2.pdf-4-SMAD2
Genes (22): NDRG1, NT5C2, NTRK1, NTRK3, PBRM1, PLCG1, POLD1, PPARG, PPM1D, PPP6C, PRDM1, PREX2, PSIP1, PTCH1, PTPRB, PTPRT, RAD21, RBM10, RBM15, RNF43, SALL4, SF3B1

Column: crt-2023-577-Supplementary-Table-S2.pdf-4-ZC3H18
Genes (22): AFDN, CCAR1, CCDC88A, CEBPA, COL4A2, CYLD, DDX3X, DNER, GIGYF2, HS6ST1, KMT2A, KMT2B, MBD6, MGA, MYO6, NAA25, PHF6, TCF12, TMCO2, TP53BP1, TRIP12, ZNF318

Column: crt-2023-577-Supplementary-Table-S2.pdf-4-JAKMIP2
Genes (22): CPB1, CSMD3, CUL1, EBPL, EPHA6, GABRG1, GRID1, GRM5, GRXCR1, IFITM1, KLHL5, LSM11, MFF, MYF5, MYH2, MYOT, NRAP, OR5I1, PLK2, PRRX1, SOX17, ZNF844

Column: crt-2023-577-Supplementary-Table-S2.pdf-4-ERBB2
Genes (22): ERBB3, ERBB4, ERCC2, ESR1, EZH2, FAT1, FBXW7, FGFR1, FGFR2, FGFR3, FLNA, FLT3, FOXA1, FOXA2, FOXQ1, FUBP1, GABRA6, GATA3, GNA11, GNA13, GNAQ, TENT5D

Column: crt-2023-577-Supplementary-Table-S2.pdf-5-SOCS1
Genes (21): CCND1, CDKN2C, IKZF1, LMO1, MAP2K4, MDM2, MDM4, SOX9, SPOP, SRSF2, STAG2, STK11, TET2, TNFAIP3, TP53, TRAF7, TSC1, TSHR, U2AF1, VHL, WT1

Column: crt-2023-577-Supplementary-Table-S2.pdf-5-COL4A3
Genes (21): BMI1, COL4A4, COL4A5, COL4A6, CREB1, CREB3, CREB3L1, CREB3L2, CREB3L3, CREB3L4, CREB5, CREBBP, CRK, CRKL, CSF1R, CSF2, CSF2RA, CSF3R, CSNK1A1, CSNK1A1L, CTBP1

Column: crt-2023-577-Supplementary-Table-S2.pdf-5-SSX1
Genes (17): NSD2, SSX2, SSX2B, TAF15, TCF3, TFE3, TFG, TGFBR2, TLX1, TLX3, TMPRSS2, TP53, TPM3, TPR, VHL, WT1, ZBTB16

Column: crt-2023-577-Supplementary-Table-S2.pdf-5-PPARG
Genes (21): PPP2R1A, PTCH1, PTEN, PTPN11, RAC1, RAF1, RB1, RET, RHEB, RHOA, ROS1, RPS6KB1, SF3B1, SMAD4, SMARCB1, SMO, SOX2, SPOP, SRC, STAT3, STK11

Column: crt-2023-577-Supplementary-Table-S2.pdf-5-CDK4
Genes (21): CDK6, CDKN1A, CDKN1B, CDKN1C, CDKN2A, CDKN2B, CDKN2C, CDKN2D, CEBPA, CEBPE, CHAD, CHEK1, CHEK2, CHUK, CIC, CLCF1, CNOT10, CNOT4, CNTFR, COG7, COL11A1

Column: crt-2023-577-Supplementary-Table-S2.pdf-5-NFKB2
Genes (21): NOTCH1, NOTCH2, NRAS, PALB2, PBRM1, PDGFB, PDGFRA, PIK3CA, PML, PRKACA, PTEN, PTK6, PTPN11, PTPN13, RARA, RB1, RBM10, REL, RET, ROS1, RUNX1

Column: crt-2023-577-Supplementary-Table-S2.pdf-5-NCOR2
Genes (21): HIF1A, HNF1A, IKBKB, IKZF1, IL6ST, KDM5C, KDM6A, KEAP1, KMT2A, KMT2C, KMT2D, LATS1, LATS2, LRP1B, LZTR1, MAPK1, MED12, MYD88, MYOD1, NCOA2, NCOR1

Column: crt-2023-577-Supplementary-Table-S2.pdf-5-EIF2AK3
Genes (20): AMER1, BRCA1, CBFB, CHD2, EMG1, FANCM, FOXA1, GSE1, IWS1, JMJD1C, MTFR1L, SIN3A, SOX21, SOX9, TCF7L2, TRAF3, USP9X, WDR33, ZNF292, ZNRF3

Column: crt-2023-577-Supplementary-Table-S2.pdf-5-ZNF181
Genes (21): AK8, BMERB1, CMAS, CRISPLD1, EIF1AX, GALNT17, GNG4, GRIA3, HLF, HMCN1, IHO1, LIN9, MRPL32, NRG3, NSFL1C, RBM39, RGPD3, SEMG2, SEPTIN14, SIAH2, SMO

Column: crt-2023-577-Supplementary-Table-S2.pdf-5-GNAS
Genes (21): GPS2, GRIN2D, GTF2I, H1-2, H1-4, H3-3A, H3-5, HGF, HLA-A, HLA-B, HRAS, HUWE1, IDH1, IDH2, IL6ST, IL7R, INPPL1, IRF2, IRF6, JAK1, JAK2

Column: crt-2023-577-Supplementary-Table-S2.pdf-6-MYC
Genes (5): MYCL, MYCN, NCOA3, NKX2-1, SKP2

Column: crt-2023-577-Supplementary-Table-S2.pdf-6-CTBP2
Genes (22): CTNNA1, CTNNA2, CTNNA3, CTNNB1, CUL2, CXCL12, CXCL8, CXCR4, CYCS, DAPK1, DAPK2, DAPK3, DCC, DDIT3, DDX5, DEFA3, DGKA, DGKB, DGKD, DGKE, DGKG, DGKH

Column: crt-2023-577-Supplementary-Table-S2.pdf-6-TERT
Genes (10): MYO18A, TET2, TP53, TSC1, TSC2, U2AF1, VHL, WT1, XPO1, ZNF217

Column: crt-2023-577-Supplementary-Table-S2.pdf-6-COL11A2
Genes (22): COL1A1, COL1A2, COL24A1, COL27A1, COL2A1, COL3A1, COL4A3, COL4A4, COL4A5, COL4A6, COL5A1, COL5A2, COL6A6, COMP, CREB3L1, CREB3L3, CREB3L4, CREB5, CREBBP, CRLF2, CSF1R, CSF2

Column: crt-2023-577-Supplementary-Table-S2.pdf-6-RUNX1T1
Genes (22): SDHA, SETD2, SH2B3, SMAD2, SMAD3, SMAD4, SOCS1, STAT3, SYK, TBX3, TET1, TET2, TGFBR2, TP53, TRRAP, TSC1, TSC2, USP8, VHL, XPA, XPC, ZFHX3

Column: crt-2023-577-Supplementary-Table-S2.pdf-6-H3F3B
Genes (22): ERBB2, ERBB3, ERBB4, ERCC2, ERCC3, ERCC4, ERCC5, ETNK1, EWSR1, FBXW7, FGFR1, FGFR2, FGFR3, FGFR4, FOXA1, FOXL2, FUBP1, GATA1, GATA2, GATA3, GNA11, H3-3A

Column: crt-2023-577-Supplementary-Table-S2.pdf-6-LUC7L3
Genes (21): AMBRA1, AMOT, ARHGAP5, ATAD2, AXIN1, CNOT3, CSNK2A1, CTDNEP1, DACH1, DENND6A, EPHA2, EXO5, FAS, HERC1, INPPL1, PTCH1, RGS12, RPL5, RUFY2, SPRED1, ZMYM4

Column: crt-2023-577-Supplementary-Table-S2.pdf-6-FMNL3
Genes (22): ALDH1L2, ARHGEF33, BCLAF1, BRWD3, CACNG3, GPR141, HARS2, IRF2, LPA, MDGA2, MECOM, MLLT11, NBPF10, OR4M2, PLCL1, PRPF8, PTPRF, SMARCA2, STAT3, STXBP6, TMEM11, XPOT

Column: crt-2023-577-Supplementary-Table-S2.pdf-6-JAK3
Genes (19): KANSL1, KDM5C, KDM6A, KEAP1, KEL, KIF1A, KIT, KLF5, KMT2A, KMT2B, KMT2C, KMT2D, KRAS, KRT222, LATS1, LATS2, LEMD2, LZTR1, MACF1

Column: crt-2023-577-Supplementary-Table-S2.pdf-7-DGKI
Genes (22): DGKK, DGKQ, DGKZ, DLL1, DLL3, DLL4, DOT1L, DUSP6, DVL1, DVL2, DVL3, E2F1, E2F2, E2F3, EDNRA, EDNRB, EGF, EGFR, EGLN1, EGLN2, EGLN3, EIF4EBP1

Column: crt-2023-577-Supplementary-Table-S2.pdf-7-CSF3
Genes (22): CSF3R, CTNNB1, CUL1, CXXC4, CYLD, DAXX, DDB2, DDIT3, DDIT4, DDX50, DHX16, DKK1, DKK2, DKK4, DLL1, DLL3, DLL4, DNAJC14, DNMT1, DNMT3A, DTX1, DTX3

Column: crt-2023-577-Supplementary-Table-S2.pdf-7-EPS15
Genes (22): CCND2, CCNE1, CD79A, CD79B, CDC73, CDH11, CDK12, CEBPA, CHEK2, CIITA, CLIP1, CNOT3, CRLF2, CRTC1, CSF3R, CXCR4, DDIT3, DDX10, DDX3X, EIF3E, EP300, EPAS1

Column: crt-2023-577-Supplementary-Table-S2.pdf-7-ZMYM3
Genes (22): AFF4, ASXL2, BRCA2, CPEB2, CTNND1, GGCT, HDAC2, HMCN1, HNF1A, IDH2, LIMCH1, MBD1, MED23, MYO1B, NUP98, PHACTR4, RAD21, RBM26, SPATA6, STX7, TBC1D10C, THUMPD3

Column: crt-2023-577-Supplementary-Table-S2.pdf-7-PIK3CB
Genes (22): ABI1, DICER1, DTX1, FGFR3, GTF2I, H3C2, MAPK8, MARCO, NENF, PDYN, POTEG, PSMC3IP, PSPH, SLC35G3, SPPL3, STRIP2, STXBP1, TLL1, TLL2, UBE2QL1, WNT11, ZFR

Column: crt-2023-577-Supplementary-Table-S2.pdf-7-Unnamed_0
Genes (21): MAPK1, MAX, MED12, MEN1, MET, MGA, MGMT, MLH1, MSH2, MSH3, MSH6, MTOR, MUC6, MYC, MYCN, MYD88, MYH9, NCOR1, NF1, NF2, NFE2L2

Column: crt-2023-577-Supplementary-Table-S2.pdf-8-ELANE
Genes (22): ELK1, ELK4, EML4, EP300, EPAS1, ERBB2, ERG, ESR1, ESR2, ETS1, ETV1, ETV4, ETV5, ETV6, ETV7, EWSR1, EYA1, F2R, F2RL3, FADD, FAS, FASLG

Column: crt-2023-577-Supplementary-Table-S2.pdf-8-DTX4
Genes (22): DUSP10, DUSP2, DUSP4, DUSP5, DUSP6, DUSP8, E2F1, E2F5, EDC3, EFNA1, EFNA2, EFNA3, EFNA5, EGF, EGFR, EIF2B4, EIF4EBP1, ENDOG, EP300, EPHA2, EPO, EPOR

Column: crt-2023-577-Supplementary-Table-S2.pdf-8-CCND1
Genes (22): ACKR3, ACSL3, ACVR1, AMER1, ARID2, ASXL1, AXIN1, AXIN2, BARD1, BCL10, BCL9L, BIRC3, BRCA1, BRCA2, BRIP1, BUB1B, CANT1, CASP8, CCDC6, USP8, WIF1, XPO1

Column: crt-2023-577-Supplementary-Table-S2.pdf-8-EPB41L4A
Genes (22): ANKRD46, ANO3, ATG5, BAX, C2CD5, CSDE1, CUL3, DUSP16, HLA-DRB1, INO80, NEK9, PNISR, PRRC2C, PSIP1, RBBP6, RIMS2, SEC22A, SESTD1, SFPQ, SMARCA1, UPF3B, WAC

Column: crt-2023-577-Supplementary-Table-S2.pdf-8-MICU3
Genes (22): ASCC3, BRSK1, CD163, CDC73, CDH7, CSNK1E, GK2, GNA15, GRID2, IL21, IL5RA, ITM2C, JUN, KAT8, POLE, REXO2, RIMS2, SOCS5, TM2D3, UGT8, ZFP2, ZNF479

Column: crt-2023-577-Supplementary-Table-S2.pdf-8-NIPBL
Genes (18): NPM1, NRAS, NSD1, NUP93, PAX5, PBRM1, PCBP1, PDS5B, PGR, PHF6, PIK3CA, PIK3CB, PIK3CG, PIK3R1, PIK3R2, PIM1, PLCB4, PLCG1

Column: crt-2023-577-Supplementary-Table-S2.pdf-9-FGF1
Genes (20): FGF10, FGF11, FGF12, FGF13, FGF14, FGF16, FGF17, FGF18, FGF19, FGF2, FGF20, FGF21, FGF22, FGF23, FGF3, FGF4, FGF5, FGF6, FGF7, FGF8

Column: crt-2023-577-Supplementary-Table-S2.pdf-9-ERCC3
Genes (20): ERCC6, ETS2, ETV1, ETV4, ETV7, EYA1, EZH2, FANCA, FANCB, FANCC, FANCE, FANCF, FANCG, FANCL, FAS, FASLG, FBXW7, FCF1, FEN1, FGF1

Column: crt-2023-577-Supplementary-Table-S2.pdf-9-TP53
Genes (20): PIM1, PMS2, POLE, POT1, PTEN, PTK6, RAC1, RAF1, RHOA, RHOH, ROS1, RPL5, SDHA, SFPQ, SIX1, SPOP, TERT, TET1, TET2, TFE3

Column: crt-2023-577-Supplementary-Table-S2.pdf-9-PTPRK
Genes (20): BABAM2, BCL10, BRWD3, BTBD7, CDC50A, CHD3, DEPDC5, GNPTAB, PCDH7, PLEKHM3, PPM1D, RPL18, RXRB, SPCS1, SPRED2, SPSB2, TAOK1, TMPO, ZBTB18, ZNF750

Column: crt-2023-577-Supplementary-Table-S2.pdf-9-CCND3
Genes (20): ADGRL3, BZW2, ENAH, GRIA2, IREB2, KLK8, MAPK8IP2, MRPL49, MYO3A, NBPF1, NNMT, OPRM1, RHBDL3, SAP30, SEC63, SMOC2, SOS1, SRC, TKTL2, VPS50

Column: crt-2023-577-Supplementary-Table-S2.pdf-9-PMS2
Genes (17): POLE, POLQ, PPM1D, PPP6C, PSIP1, PTCH1, PTEN, PTMA, PTPDC1, PTPN11, PTPRC, PTPRD, RAC1, RAD21, RAF1, RARA, RASA1
